Paper: PMC6383183
Source: Rummagene, which extracts columns of genes from supplementary tables. Genes are given as human symbols even where the study used another organism, and not in the table's order.

Column: mmc1.docx-5-Antibody
Caption: Multimedia component 1
Genes (6): CAT, GSTM2, SOD2, PRXL2A, GAPDH, GSTP1
